Paper: PMC10247842
Gene lists read by software from the paper's tables and supplementary files (Rummagene). Names were converted to human gene symbols, whatever the organism studied; row order is not kept.

Column: 414_2023_Article_3012.pdf-2-Gene
Genes (6): OR2B11, TET1, ATP9B, ADCY2, LAMA5, MTRR

Column: 414_2023_Article_3012.nxml--Gene
Caption: For a discrimination of nasal mucus, 27 CpGs associated to **1**  CpG markers, their associated genes, and their respective functionsOR2B11TET1DEFB104B; DEFB104AATP9BLAMA5ADCY2MTRRDLG2TMEM126B; DLG2TMEM126ASLC39A6; ELP2chr7:105,516,844–105,517,963CDH26FBXL7NTRK1SLC9A3PCSK6PRKD1MAP3K14JAM AMUPP1OCLN
Genes (17): DLG2, MPDZ, OR2B11, ADCY2, TMEM126A, NTRK1, CDH26, SLC9A3, ATP9B, FBXL7, MAP3K14, PRKD1, LAMA5, PCSK6, TET1, OCLN, MTRR
